Paper: PMC4153622 (part 1 of 3)
Gene lists read by software from the paper's tables and supplementary files (Rummagene). Names were converted to human gene symbols, whatever the organism studied; row order is not kept.

Column: aging-06-545-s001.xlsx-P10-P15_GEx-SYMBOL
Caption: (PD 38, PD 47, and PD 54) were determined using Illumina® Gene Expression BeadChips (**S1**)
Genes (223): VEGFC SERPINE2 GPC6 MCM6 METTL5 TSPAN3 TRIM55 SERINC2 FSCN1 LYN TMEM216 JKAMP PPIAL4A EIF3M AGRN SLMAP SARAF TIPE1 NOTCH1 MOB1A CSNK1D H2BC12 TMSB15A NIBAN1 LOXL1 SHISA5 LRRN3 POLR2L R3HDM4 HPRT1 KIF20A ENG MAMLD1 RPL13A DDX21 IRF2BPL MBOAT7 CHPT1 PRRC2C GET1 ACAA1 SCO1 MXD4 ATG101 MRGPRF SAT1 NIP7 KLF2 CTSK PPP1R7 PGAM1 PHGDH DEDD2 YPEL5 MMADHC POTEF ATP6V1G1 EEF1G SRGN TUSC3 TOR4A WDCP MPC2 CDT1 DNAJA2 COMMD4 PPP1R3C SSR4 CYB5R1 SLC25A43 RAB21 BORCS7 TSLIG2 GLRX3 E4F1 HACD1 DSTN SDF2 HEBP1 TMEM119 RABAC1 HLA-E DHDDS PLK4 KCTD20 NT5C3A TSLIG3A EI24 C18orf32 COX7A1 LY6E GAS2L3 PLA2G15 SERPINB2 TM9SF2 ACTR10 PLAT SLC66A3 INPP5A NDUFV2 ZMYND19 DNTTIP1 APP RPL27A PPP2R1A CCDC93 RPS10 HLA-A CDKN2AIP KIF4A ATOSB TRIB3 SUPT5H GUK1 SPATS2 GSTO1 PHPT1 SMS TNFRSF10D RBM34 TAF7 HSPA1B PTS HIRIP3 VPS4A FOXC1 MRPL12 H2AC6 MYOF DKK1 FOXF1 BIRC2 NR2C2AP ATP6V1H TMEM97 ARID4B BRI3 CTSZ SEMA6A GOLIM4 SLF2 BDKRB1 MAP1A DHRS7 NPLOC4 HDDC2 ZMAT3 PRNP EXOSC4 SF3A3 NBL1 SFXN1 RNASEH1 TUBB2A NAP1L5 KDSR HSPB3 RTCA SALL2 TXNL1 MXRA5 POLA1 ARF3 MLLT11 TVP23B SSU72 LGTN CAMK2N1 CUTC NDN MAN2B2 DTX2 SH3BGRL3 FANCG GCN1 CSPG4 CDCA5 STC2 FAM216A CAMSAP2 PCF11 CPA4 NDUFAB1 BNIP3 DLGAP5 EXOSC2 RNF40 GABBR2 LPXN ID2 GABARAPL2 SAPCD2 CLPTM1L CDCA7 NMD3 NEO1 SNX3 FOXRED2 TOR3A C10orf88 TENT5C SYAP1 LAPTM4A PTPRK OSTF1 SURF4 TWIST1 BCL2L1 DDX6 IL1RAPL1 CYB5R3 TSPAN31 SOCS1 POLQ CAMK1 FCGRT ARHGEF2 NDUFC1 CTNNAL1 BLCAP CD44 GPSM2 PSG7

Column: aging-06-545-s001.xlsx-P10-P15_GEx-ILMN_GENE
Caption: (PD 38, PD 47, and PD 54) were determined using Illumina® Gene Expression BeadChips (**S1**)
Genes (209): SF3A3 RAB21 ATP6V1H KLF2 TM9SF2 SRGN MCM6 RTCA NDUFV2 EI24 TSLIG3A FSCN1 LYN GLRX3 GABARAPL2 CLPTM1L HDDC2 FCGRT CSPG4 KCTD20 BLCAP HACD1 COX7A1 HPRT1 VEGFC KIF4A NBL1 ATOSB BCL2L1 PHPT1 TSPAN31 RABAC1 APP ENG SSU72 CYB5R3 GPSM2 NEO1 CDT1 GSTO1 NT5C3A MPC2 MAP1A MAN2B2 PGAM1 ACAA1 DEDD2 SFXN1 HSPA1B TRIM55 ZMYND19 STC2 CUTC SLMAP PHGDH RNF40 NAP1L5 RNASEH1 SERINC2 CDCA5 FANCG TNFRSF10D MYOF ATP6V1G1 NOTCH1 KDSR GPC6 GCN1 SOCS1 DSTN PLAT GAS2L3 POLQ TMEM216 COMMD4 SUPT5H BNIP3 NR2C2AP NPLOC4 RBM34 TMEM97 HSPB3 PTS PTPRK FOXRED2 GET1 BRI3 ACTR10 TVP23B HIRIP3 MBOAT7 VPS4A ZMAT3 SLC25A43 PRRC2C CSNK1D SMS TIPE1 METTL5 DKK1 DHDDS EXOSC2 SDF2 IL1RAPL1 SHISA5 MXRA5 CHPT1 PLA2G15 POLA1 CAMSAP2 SARAF MRGPRF GUK1 SCO1 DNAJA2 SH3BGRL3 CTNNAL1 SERPINE2 SURF4 PPP1R7 SSR4 NIBAN1 TOR3A HEBP1 HLA-E NMD3 YPEL5 LOXL1 MLLT11 CCDC93 MRPL12 BIRC2 LGTN RPL27A TAF7 NDN FOXF1 NIP7 PCF11 LAPTM4A SEMA6A ARHGEF2 PLK4 CYB5R1 GOLIM4 GABBR2 CAMK1 TMSB15A E4F1 DHRS7 LRRN3 H2AC6 BDKRB1 CD44 ARF3 PPP1R3C RPS10 NDUFAB1 PRNP AGRN NDUFC1 PSG7 TWIST1 SERPINB2 POLR2L TSPAN3 LPXN DLGAP5 SAT1 POTEF DDX6 FOXC1 TUBB2A CPA4 MAMLD1 CDKN2AIP OSTF1 H2BC12 CAMK2N1 TRIB3 LY6E SNX3 DNTTIP1 PPP2R1A PPIAL4A CTSZ DTX2 HLA-A SALL2 TMEM119 MXD4 RPL13A CDCA7 SPATS2 KIF20A TUSC3 EXOSC4 EIF3M ID2 TXNL1 EEF1G SLC66A3 DDX21 SYAP1 INPP5A CTSK TENT5C ARID4B MOB1A

Column: aging-06-545-s001.xlsx-P10-P15_GEx-SYNONYMS
Caption: (PD 38, PD 47, and PD 54) were determined using Illumina® Gene Expression BeadChips (**S1**)
Genes (121): HSPB3 IL1RAPL1 TAF7 PTS BDKRB1 MCM6 GLRX3 DHDDS PPP2R1A PPP1R3C H2AC6 SOCS1 CHD5 SMS PRNP TMSB15A FOXC1 DNAJA2 GABARAPL2 GSTO1 ADGRE5 NBL1 MAMLD1 NOTCH1 COX7A1 LY6E SPATS2 STC2 NIBAN1 CTSK MBOAT7 ID2 MMADHC EIF2D ARID4B ACAA1 TMEM97 DLG1 HPRT1 PGD MRPL12 NR2C2AP KLF2 BNIP3 NAP1L5 EXOSC2 ZMAT3 OSTF1 TNFRSF10D ACTR10 PPP1R7 CYB5R1 DKK1 MAP1A GOLIM4 SCO1 SNX3 CTNNAL1 EXOSC4 BRI3 KIF20A CSNK1D GUK1 TSPAN3 ITGB1BP1 TUBB DEDD2 NDUFAB1 SEMA6A PGAM1 IRF2BPL NDN LRRN3 SLC66A3 HDDC2 FCGRT CPA3 RTCA ATP6V1H MLLT11 TWIST1 FANCG NIP7 MOB1A RNASEH1 BIRC2 GCN1 DNTTIP1 ZMYND19 SH3BGRL3 DSTN METTL5 PRRC2C JKAMP YPEL5 SSR4 BLCAP EEF1G LPXN TVP23B EI24 APP CTSZ PLK4 FAM216A NMD3 DDX21 PLAT SUPT5H VPS4A LAPTM4A SF3A3 NEO1 TUSC3 TXNL1 SSU72 POTEF DHRS7 GABBR2 TRIM55 MXD4

Column: aging-06-545-s001.xlsx-P10-P15_ME-SYMBOL
Caption: (PD 38, PD 47, and PD 54) were determined using Illumina® Gene Expression BeadChips (**S1**)
Genes (292): ADAM30 ZNF583 ALPL ADAMTS18 COX6A2 AQP9 PSD4 HBZ NOXA1 DNAAF1 PRKN ZNF7 H4C5 HYLS1 TJAP1 TTLL11 KLHL25 MORN1 GYS2 CA2 SCO2 PADI4 SP2 DCUN1D5 GLRA2 MTNR1B DOC2A GABRR1 TENT5C CD226 TH MAK16 UBE3B BRSK2 TMEM41A MERTK CLEC10A COPS7B GDF2 MRPS21 TMEM53 GREM1 PRSS50 HOXD10 PCDHGC4 ALAS1 AUNIP RAB36 CPD ATXN10 GPAT3 PPIE EGFR SEC61G CYP2S1 JAKMIP3 UNC79 SUSD1 FTSJ3 AQP3 UTF1 LHPP TTLL1 HAMP RETNLB FBXO17 CMTM8 MAPK11 CHST13 RAB3D RBMX2 ZNF143 ABCG4 SLC17A3 CDH5 MMP9 ETNK2 LTF CHCHD10 CFAP263 RPS2 HTR6 SMPD2 CIMIP1 H2AC11 CFAP68 RASSF5 FOXE3 RAD51C PLXDC1 R3HDM1 PYCARD ADAMTS13 SLC4A1 GTF2I HJV BHMT IL1RN FAM111B SELP PTGER1 OXT PNMA6A FERMT3 SNX10 IL16 CFTR GRIN2C TLR8 GSN ISG20 HEYL SIRAL2 SMPD3 ALKBH1 FLT1 BSCL2 TRIP10 C5AR2 RAX CACNG1 CDK9 MRPS26 ALOX12 MSX1 HOXD11 CCRL2 MLH3 MAMDC2 KCNA3 MMGT1 CAAP1 GLRB FOSL1 KDM4D SYT8 FGFR1 CHDH RTEL1 HLA-DOB EGF LAMC1 ALDH1A3 RELB PHKG1 HCFC1R1 ICAM5 EPOR GPD1L MATN4 SPAG7 MAPK13 FEN1 MST1R GZMM PRTFDC1 DCAF10 ZNF511 WDR47 PPP2R5A MAP3K7 CDK11A DAW1 ZC3H7A PYGO1 CALCRL NADSYN1 CAPN2 HDAC6 APC2 GSG1 CCL8 CHCHD3 SH2D3A PPP2CB NUP50 LTB4R ATP4A ATP1B1 CLUL1 CEP76 GPR142 APC PTRH2 RPF2 ICAM4 DGKD DAZAP1 CFAP20 PDXK PHF13 WNT1 L3MBTL2 GTF2H4 DHX8 IL1R1 ZNF441 MAB21L2 SPATA25 CPNE4 PAOX CXCR2 CAP1 PRTN3 MVP TMEM147 SMYD4 PLAGL1 TYK2 SLC39A7 ACOX2 ADRB1 MEST HK2 OSBPL5 PLEKHA4 ZIC1 ZEB1 INSL4 SLC24A4 IL1R2 MBTPS2 ENKD1 DDIT3 MAPK10 ADAP1 TMEM109 ZNF19 SCP2 SACK1F PLEK2 RUNX3 CD40 ECRG4 ELOVL3 NTF3 SSC4D ABCB11 AAMP RGN PEX10 FGF23 IFI16 SLC6A4 RLN2 MMP10 ABI3 TCF21 IVNS1ABP SLC46A2 KCTD12 SEC61A2 IL11RA HPX KRT72 GSTM1 SH2D4B ATP1A3 OR10H1 KRTDAP MAGEB3 USP29 DHX15 NME5 ARMCX2 CYBRD1 KCTD18 PHKA2 SLC52A2 GPR75 IFI35 PTPRR STRN4 MARCHF3 HEXIM1 CCDC125 JAK2 SORCS3 BST2 RAB29 MTAP ATG12 MTHFS NANP CD9 ATP6V1B1 XBP1 PON3 PKN1 MGST2 CBFB SIL1

Column: aging-06-545-s001.xlsx-P10-P15_ME-SYNONYM
Caption: (PD 38, PD 47, and PD 54) were determined using Illumina® Gene Expression BeadChips (**S1**)
Genes (161): LTB4R PHKG1 MTHFS MRPS26 GTF2I ETNK2 GREM1 PHKA2 PTRH2 ABCB11 SORCS3 PRTN3 DHX8 NANP LAMB2 HDAC6 R3HDM1 ADAM30 MAPK10 XBP1 GZMM CCL8 PITX3 SLC4A1 IFI16 ARMCX2 ADAMTS18 RAB3D CLP1 HLA-DOB ZEB1 RASSF5 NUP50 ATXN10 DDIT3 HAMP CALCRL MST1R TJAP1 GLRA2 TTLL11 MSX1 ATP1B1 MARCHF3 SLC39A7 SSC4D SCO2 INSL4 ZNF19 NME5 FBXO17 CPNE4 APC2 PTPRQ PRTFDC1 RAB29 PPIE SH2D3A HJV PNPLA3 OSBPL5 RLN2 SMPD2 HK2 ALAS1 BSCL2 IL16 H4C5 RBMX2 RAX CDK11A RELB COX6A2 CLUL1 BST2 RETNLB C11orf68 USP29 HTT ATP4A CD226 PTGER1 CFTR CYBRD1 ZC3H7A RAD51C ATG12 MMP9 MAPK11 ALOX12 ICAM4 SLC17A3 KRT72 ELOVL3 MBTPS2 TYK2 TTLL1 IFI35 OXT L3MBTL2 KCTD12 EGF PDXK PLXDC1 GDF2 MTNR1B RGN FLT1 PHF13 MMP10 AQP9 ALDH1A3 MAPK13 CDK9 AQP3 CMTM8 ADRB1 NOXA1 RUNX3 FTSJ3 SPATA25 PKN1 SLC46A2 FERMT3 KLHL25 CHCHD10 DGKD ZIC1 ZNF7 TH IL1R2 SLC24A4 RPF2 GRIN2C MEST PRKN ZNF143 EGFR SELP MRPS21 LTF ALKBH1 RPS2 CHST13 CEP76 RTEL1 MT-ND1 H2AC11 C5AR2 FOSL1 ABI3 MERTK CIMIP1 SMYD4 ADAP1 DHX15 CACNG1 CBFB SCP2 ABCG4 CAPN2

Column: aging-06-545-s001.xlsx-P10-P24_GEx-SYMBOL
Caption: (PD 38, PD 47, and PD 54) were determined using Illumina® Gene Expression BeadChips (**S1**)
Genes (2174): CSRP1 NOG ZNHIT1 NAGLU SGIP1 MMP3 SFRP1 NOP56 C5orf15 GABBR2 MIS18A S100A3 CCDC18 UBE2T MRPL35 IFT56 SNRNP40 TM2D1 SPOCK1 RANGAP1 TSC22D1 CDC25A HTRA2 ERGIC3 PITX1 SPRYD3 ADIPOR1 TRIB3 RGS17 ADA ZFP91 NNMT ATF2 ZNF35 UHRF1 CTNNBL1 LGTN NR4A2 SNX3 KLHDC3 EHBP1 TRA2B MATR3 PNPO FAM53C GYPC WLS RBM42 SP1 HAUS8 CDH13 OSGEP CENPF FAM13B IDH3G ID1 SPA17 TNC NDFIP2 MNT COL3A1 CSNK1D SOX11 CEP15 NPY PLK2 TMEM167B MIS12 ZNF318 INA TMEM63B CISD1 CHAF1B MAMDC2 KPNA2 BUB1B BAG3 ACADVL MDC1 SNRPG YRDC SELENOW IGF2BP2 OBI1 NUP37 PFAS SLC4A4 ZNF532 AKAP12 THAP12 GART RHNO1 PPP1CC PIGT TIMELESS SLC52A2 RFTN1 CERS5 VAMP2 PSAP ACAA1 CTSZ SETD2 CD151 CTPS2 TM4SF1 P3H4 FAM107B ISCA1 NEURL1B FAR2 COQ5 EXOSC9 DSCC1 MKI67 CENPM UBA7 EFNB1 GAK SPC25 PKMYT1 ITPKA ZBED4 IRF1 PIMREG UTP14A TSPAN13 HASPIN SUGCT TTI2 FLNC NAAA KIAA2013 MVP DGCR8 SRP14 GINS3 SLC2A6 IFT20 H2AZ2 PEA15 SEC14L1 TAF4 SLC31A2 GLI3 MYH10 RIF1 MAN2B2 OSBPL8 PRRC1 MPHOSPH10 ZFP69B FAM3C WBP1L KLHL3 HNRNPA0 TNFRSF12A COMMD2 NEFH SMAD6 MAP3K5 YPEL5 COA7 SLC33A2 NUAK1 EEIG2 PMM1 STIL A2M SMYD4 HMGB3 CHURC1 HNRNPA3 SNRK CNPPD1 PPIG RBPMS2 NOTCH1 POMGNT1 TRPM4 MLLT11 CYB5R3 SLC36A4 TRIM8 HEATR1 CCL2 UTP14C UCHL1 ARMC10 GNPDA1 CDCA4 ITPA ANP32B NUPR1 TAX1BP3 XPO1 ZNF232 R3HDM4 SENP7 CCDC15 MED19 NR1H2 FNTB AVPI1 AEBP1 BIRC2 GDF15 TBC1D19 RPL39 TRIOBP SMIM3 REV1 HBE1 LRRN3 GSTT1 JKAMP TSPAN10 COA6 PARPBP AIRIM HPS6 SF3B2 CYB561A3 IGIP TRIM22 HDAC2 PBK DNAJC8 BBLN FAM133B TTK MTPAP KIF15 ZNF22 XPO4 YIF1A PRPF19 ANXA6 ATP6AP2 SEMA3A TOP2A RPL30 TFPI2 TNFRSF10D COIL UCP2 TPRKB PAXIP1 KDSR CWF19L1 DENND2A CCNF SUSD6 SPC24 IDH2 POLE2 AP2M1 DHX32 GARRE1 EMC6 TEDC2 RNASEH1 MXD4 DKC1 PCOLCE2 ARNT2 SBDS ZBTB4 AURKB ALDOC ANAPC1 NPM3 SERTAD1 NPAS1 DENND10 PPP2R5E DUS4L TMEM258 DGKA PTGES2 MT1A S100A16 KIAA1191 HNRNPUL2 DUSP3 NME3 CLDN11 MLPH SPATA20 CEP41 CDCA3 PRSS12 XPO7 ITGB1 CSTB KLC1 CDC42BPB SNTB1 WDFY1 NBL1 GATD3 PXYLP1 BLCAP PTBP2 FAM89B CENPN SUMF2 XPO5 HMGB2 KLHDC8B TRPC4AP SERPINB1 ANGPTL2 ZNF226 FKBP5 HYAL3 PRRX1 BRD7 DENND11 POLQ HSPB8 SNN ALDH7A1 C1orf50 WFS1 MED4 ACOX3 ANO10 PGD SRPX2 ZWILCH EMC7 SRBD1 WFDC1 CAVIN2 CHCHD3 CD81 ATP6V0B UBR4 IKBKG NAGK TNFRSF1B ACTR8 CDIPT EXO1 SAPCD2 SHC1 PIK3IP1 SHANK3 TIMP3 SF3A3 SYTL3 SLC35A3 NXT1 H3-3B NECTIN3 ANKRD28 MFSD1 SEMA5A ACTL6A H2BC18 AUNIP EPHA2 SERTAD3 CENPV BIRC5 MAGOH PRR16 H4C3 THOC6 CEP95 MPP4 SLMAP CCDC167 MFAP1 CDC25B ZBTB24 SCG2 PAFAH1B3 MAOA RPA2 PCM1 POLR1E U2SURP PRR3 NUMB SRSF7 MITD1 ITPR3 CISD2 WDR1 LOXL4 UHMK1 FUT4 YIPF3 NOSIP SLIRP ATOSB SAP30 HOXB7 RAMP1 CBX1 SMAD3 DEPDC1B MT2A ANGPTL4 PFDN6 TCF4 RPL36A CHTOP PCED1B SARAF CHST15 TPGS2 KIF20A TNPO2 SRSF2 IGFBP7 FLI1 SLC38A6 ZFP36L2 H2AC18 KNSTRN GBA1 PARP1 OLR1 BAMBI GDE1 ACYP2 GMCL1 SEMA6A FZD2 CTBS DVL2 SNAPC2 CASP2 MOSPD2 MINDY3 MECP2 TMEFF2 THUMPD1 DTNA CHD1 ISOC1 ZW10 LIG1 LCMT2 NMRAL1 TENT5A CCDC102A MYL12A PIGK TBCC PHLDA3 PRDX6 MANBA ELF3 TBC1D20 DUSP23 ASF1B CTSD RAB11FIP5 EPHX4 ARHGEF2 NUP62 NID1 FGD1 TIMM10 PIAS1 ZMYM4 PIN1 PRRX2 BRI3 TMEM230 PEX19 TCF25 BSCL2 SHARPIN MRPL12 DIPK2A PPME1 ZNF770 TOX2 GNA11 SH3GL1 CNN1 ADCY7 CKAP4 FIRRM PIM1 ADNP2 EBNA1BP2 NDUFA12 UBR3 RAB32 NEIL2 DLGAP4 NUP85 TMEM51 POMT1 MTA2 ACOT9 VTI1B TCF12 ZDHHC12 PIP5K1C MGME1 PKP4 PIR DKK1 ATP5F1D CALD1 SKA3 PCF11 APP HMGN2 SVBP TOP1 SLC25A28 IPO11 CCDC88A BIVM PM20D2 RFC3 UBE2O CCNA2 GAS6 KCTD10 CEBPG RP2 BCAP31 PHPT1 ATP8B1 MCM4 EXOSC8 ZC3H4 ATP6V0E1 CENPQ NAT14 SLC20A1 NUP160 CPQ KIF23 CCNB2 RBM4B MFGE8 DNAJC25 TTLL4 MGAT1 NUDT3 CSE1L MFSD11 TENT5C TSLIG3A BORCS7 MCAM PXN PLPPR4 SHTN1 OGFRL1 SH3PXD2B SDF2 HS3ST3A1 TRNP1 TIMM22 KLF6 SAP130 AURKA MRPS9 NCSTN GDI1 TMEM187 MTMR4 CRIP2 PINK1 TPRG1L VRK1 RPS21 SCO1 PRPS2 WDR91 CEP152 TMEM237 C1orf198 TIPE1 TRMT5 SLC44A1 RND3 CARD10 ARHGAP1 HPS3 MSRB3 IER3 MPPE1 ELF4 GEMIN4 RPL21 PAM MAMLD1 ATL3 CASP6 PCOLCE KARS1 UBTD2 HMOX1 SLC35E1 RUFY3 GMPS PTPRK MCM2 ATP6V1G1 RAB38 RBM24 ARL2BP NDN DSTN RALY ATP6V0C PELO ACO2 IGFBP6 SKA1 THOC3 MARCHF2 SEZ6L2 PAK2 MYCBP2 RAI14 CRYBB2 THYN1 HSPA1B MED20 NRP1 ENG DCAKD ADORA2B LMNB1 OXTR MOXD1 SCAMP3 CSRNP1 TPD52L2 OAF TMEM101 NAA15 MIOS MTERF3 HSD17B12 ADD1 RSRC1 PECR RNASEK SGO1 GULP1 WDR70 HSPA12A TSPAN6 IFIT2 WRAP53 WDR75 CHAC1 LRFN3 ATP6V1E1 KIAA1549L KISS1 RUMY4 IFT25 PNN PGM1 BAZ1A BRIX1 ATP2B4 ALMS1 SNRPB2 STOML1 GPRC5A TRIM59 TMEM8B RAN ZFPM1 YARS2 NDUFS8 ODF2 AARS2 GPR180 ANKRD35 SHROOM3 ZNF521 TMEM185A LIN9 EEF1A2 CDCA5 LIPT1 CPAP ARID2 TEAD2 SRSF4 PRNP CD44 AKIP1 TBCB MRPL30 RAB2A GTF3C1 DYRK4 RNASEH2A TFAM PTDSS2 CAPNS1 TCEAL4 CDKN3 STMN3 POLD1 SMC2 TMEM205 PRDX5 CLEC11A TMED9 ASF1A TMPO DPYSL3 STING1 DNAJC9 MIX23 RPL39L PHIP MCU HINT2 TMEM134 CAMK2N1 GABRB1 SMC4 LYSMD2 NPAT PACSIN3 KCTD6 RASSF7 PRMT6 TOB1 LRFN4 COA1 RPL7 FOXE1 AMOT METTL14 NT5C2 MBIP SHROOM2 FNDC4 B4GALT5 ZNF215 UFM1 ARHGAP33 ASTE1 TUBB6 GOLIM4 DNER SMYD2 VWA5A NCAPD2 LRRC8A ADAMTS6 DUSP1 SLC66A3 JUN DPM2 SLC75A1 TUT4 CYP4V2 HRH1 SKP2 ADGRG6 HENMT1 NAV2 BCL2L1 TNFAIP1 POP1 NEO1 SNTA1 DDA1 PHLDB1 AHCTF1 POLR1H CNPY4 PRDM8 ATG16L1 MCM6 ZSCAN18 DLGAP5 LITAF RUMY2 CTSK CRABP2 CHST3 UIMC1 DCTN5 SERPINB2 UBE2C OPTN CALM1 IFI27L2 PHF3 HNRNPAB MRPL41 TEX264 PCNA PLEKHG3 TMEM179B DDX39A MRPL54 OSBPL6 TMEM126A HAUS7 SET NDEL1 EXOC7 FTO ANAPC5 SIGMAR1 STARD8 RBMX RAB4A SMPD1 BCHE MZT1 RECK CKAP2 IDI1 SDSL GALNT5 CAP2 RELA FAS RASD1 CAD ETFRF1 RPL26 MAP3K7CL SLC25A4 ITGB3BP HPF1 DERA PYGB PHGDH EDN1 RIPK2 UCHL5 HTRA1 ANLN NREP SLITRK5 THOC2 PLSCR3 RNH1 SETMAR ZNF480 ECHS1 PHF10 WHR1 PSMC4 CENPA FBLN1 PGBD1 DCTD TNFRSF10B NGDN C18orf32 CRTC3 CCDC89 FOXF1 LIX1L RAB3B SPIN1 LEPROT TGFBR3 PHF19 INF2 XYLT2 ALKBH2 NACC2 SIX5 ZZEF1 NAP1L5 B3GALNT1 FANCI RAB5C SNX6 ARHGAP24 CPOX KCNF1 ZNF362 PLA2G15 IER2 MRPS23 IGFBP5 ITGAE LMNB2 CARD19 CDC45 MAP3K20 BLVRA TMEM175 TUFM SAT1 DDIT4L THAP10 NXT2 FABP4 ORC1 VEGFC PPIH COX7A2 MPRIP TOP2B LEMD2 ARPC4 ATP11C TMEM9B ARAP3 TMEM47 GFM1 NES MAEA MGST3 SLFN11 KLHL21 ZNFX1 PSRC1 HAGH RPS7 CERS2 AACS PPP1R14A HLA-E RYBP RAD51AP1 SHC3 KANSL1 LHFPL6 ARPC1B ATP6V0A1 CENPK SLC40A1 PXMP2 PNMA1 PLEKHA5 SERINC2 CNIH4 TMEM35A ADRM1 TMEM147 RILPL1 IGF2R CTXN1 SMARCC1 CYB5D2 UBQLN2 RPA1 AK1 CPSF3 TP53I13 MYL9 PRMT2 PGLS HBD EVA1A LMBR1 SSBP1 FILIP1L IRF2BPL MCM5 CHEK1 TPM4 TMEM87A HNRNPD MTMR2 ATP6AP1 EFEMP2 CYTH2 PARP14 DHX29 SMTN POLA2 L3HYPDH MMP1 MYDGF COX14 APH1B SSU72 TEX30 DNASE1L1 SYNGR1 MBOAT7 TMEM208 HNRNPA1 MACROH2A2 HCCS NTAN1 SH3BP1 CENPL INTS3 SAMD4A SDF4 CXCL8 CDC20 PTDSS1 HMGN1 BNC2 GBF1 TFAP2A BCL2L12 GPT2 GUK1 MSH6 FIBCD1 ADAMTS1 HHEX SH3BGRL3 FERRY3 MMP10 TMEM138 PTS FEN1 ZNF823 CEP295 RAD54L GABARAPL2 SLC35A4 CTNNA1 MAP1A GPSM2 NUAK2 ARHGAP45 P4HTM HROB DLG4 NT5E HAS2 RHBDF1 BCL2L2 SH3PXD2A POGLUT3 ATP6V0D1 G3BP1 STC1 MYC SUB1 STOML2 CUEDC2 ECHDC3 USP37 LRRC58 NAV3 SIL1 NUP205 NCOA4 LYRM1 NDUFV1 INTS9 PLCD3 CDC25C CYB561D1 LAMP1 EPHB4 CEP78 NUSAP1 PRKDC EML3 RTCA RFWD3 LAMB2 ARID4B DEK GET1 RHOB LRP10 HYLS1 QNG1 MXD3 PTTG1 RAB21 LSM3 MCM3 RMDN3 DOCK10 SYTL2 UPF3B ZFAND5 MARCHF4 VMA22 ANTXR1 ARHGAP32 PCLAF CYBA TIA1 TESK1 FBXO33 THOC7 PROSER1 PLPP3 MET SCARA3 MFSD12 KIF22 ZMAT3 MRPL48 PDIA5 HLA-DRB3 ACIN1 TRIM28 C7orf25 SACK1D RFC1 TMEM39A CPSF4 COQ3 ARL6IP5 ENDOG SLC25A39 CDC42BPA SCD MID1 POLD4 MSL3 MID1IP1 P3H2 KAT2A ANXA11 TSPAN31 DYRK2 SOD1 RAB13 KDM1A PTK7 SPOCD1 GLO1 APOBEC3B NIPAL3 TXNDC5 NFKBIE COMMD5 ZMYM3 PPP2R1A WBP11 RAD21 H1-2 GRB2 RDH5 CDC42EP4 ZNF621 CCDC106 ZNF326 TUBB LRIG1 BECN1 FRG1 PAQR8 CCDC47 ATP5MF B9D2 SLC16A3 FANCB CEMIP2 ATOSA EDEM2 PRKCA SRFBP1 RANBP1 CADM1 SMAD4 COL6A3 MFAP4 FBXO5 GREM1 FTH1 HIRIP3 NARS2 RRAS UBALD1 CEP55 RNASEH2B KIF20B IL1RAPL1 CFDP1 NDC80 EDIL3 TBC1D2 NDUFB8 CKAP2L ADGRL2 CAMK1 TWIST1 RUSC2 MFAP5 GNPTG TRO TTLL5 STK40 ODC1 TXNIP PEX11B PCNT TUBGCP4 TSKU BEND6 GFPT1 CGGBP1 ZZZ3 SORT1 TCEAL7 ILF3 SH3GLB1 CYB561D2 LDAF1 MPC2 NGF AUTS2 UBE3C TGFBR2 DAP CDCA2 LRR1 GRPR SHC4 SPAG5 COPZ2 GIPC1 COL1A2 CCDC152 SNX17 FSTL3 CLPTM1L NSFL1C TM9SF2 ISG15 ULBP2 REX1BD PRR32 TIMP1 DAB2 KRT34 MAT2A BUB1 CCND2 EHBP1L1 SLC12A9 FAM76B HMBOX1 PRPSAP2 MARCKS CERCAM NBPF10 RRM2 RPS4X NUDT11 RASIP1 MYOF TAF5 ILF2 CXXC5 BAZ1B AK3 BARD1 NEK6 ZNF395 FZD7 DHX33 COQ10B HSPH1 PRADC1 ALDH2 KCTD3 DUT TCIRG1 PRPF38A PDLIM3 FEM1C TMEM50B MTFP1 NHSL3 PARP2 PRC1 PBX3 TTYH3 GBP2 DCAF6 CLIP3 COL16A1 GPRIN1 MTRFR ARHGDIB ZSCAN9 CKAP5 CXCL12 ID2 FADS2 RABAC1 LARP4B RBM7 NDUFV2 CYB5R1 GALNT2 CCDC92 PLPPR2 GABARAPL1 GFPT2 CCDC107 TMEM150A MPDZ MKLN1 EML4 ECT2 IDS FANCG MAN1B1 LBR HILPDA EEF1G NEDD8 PTTG1IP GRPEL1 NUP93 DAXX ASNS BRMS1 HDAC1 RCOR3 EXOSC2 SKA2 ITGA2 GAS1 PLAC9 EXOSC10 CIRBP ZNF148 DELE1 CLPTM1 RTL8A C1orf53 FST B3GLCT ZBTB33 FBXL15 RECQL4 MATN2 SNX5 MPZL1 MND1 CEP20 PTN CST3 PLEKHA1 ITGB5 HOXA6 UBQLN3 CAMLG NCOA5 LSM14A SPPL2A HLX CDK14 TWSG1 CHKA CCSER2 MARCKSL1 OXLD1 ROBO3 CRTAP CDK2 SF3B3 FLOT1 RAB2B MCM7 RAB8B HNRNPC COMT TROAP NELFE CTSA H2AC20 KIF11 CENPW PTGER2 LSM10 BUD23 MAGEF1 TMEM132A IDUA SHPK PRIM1 TOR3A NPC1 CCND3 SMARCA5 PLOD1 FBXW7 VPS72 TEDC1 ZNF609 TANGO2 NECAP2 TRIM21 SCLY ELAC2 PKIA GNB1L ACTR1A COL15A1 CCDC77 ADHFE1 IPO8 MICU1 TSPYL1 PPP1R7 ZBTB9 ADCY9 CTTN KATNAL1 PAWR TMED10 NICN1 RBBP4 ZFP36 HJURP SLC22A4 WIPI1 PPP2CA SRGN OLFML3 TOR1A CNTNAP1 KDM2B PTBP3 OSGIN1 TOR1B XRCC3 SEC61G CLEC16A NRBP2 TSEN15 PPAT AGPAT5 INPP5A KHDRBS1 SGSH IL17D ZNF766 CDO1 SMIM43 MED1 SRGAP1 ZDHHC1 NUCB1 TAF7 KRTAP4-12 C4orf46 COL1A1 LMOD1 ALG12 FBXO34 ABHD10 FAR1 STXBP3 SEPHS1 PHACTR2 NOC3L SAFB ACOT11 CSTF2 KCNJ8 DIAPH3 GLCE PACS1 TCEA1 ZNF462 PATL1 FAAP20 PRICKLE2 EXOSC3 MB21D2 POC1A CTNNAL1 ERI1 VASN RNF103 SGTB LDB2 TMEM42 MASTL HCFC1 TMED4 PHF14 MTMR11 ARHGAP10 SERBP1 SUV39H1 NSA2 ERH CD59 TPX2 PMPCA ATP6V1D SUPT16H DSN1 ANKRD1 RRM2B BAK1 VKORC1 SEC11C JUP WDR83OS TAX1BP1 ABCB10 FOXRED1 PYGL MCUB TRIP13 PFKFB3 HNRNPL CENPO FAM193A GPC2 E2F2 CTDSP2 NFKB1 CDCA7 TUBA4A VAT1L JAGN1 GTPBP6 SERPINE2 GPX3 PKN3 C18orf54 TEX10 ADAMTSL4 H4C8 SINHCAF WEE1 UGCG CCDC90B SCAND1 H2BC12 SRSF1 DPM3 ABLIM1 LYAR RAD51C PLK4 GLE1 SNRPF FEZ2 CDT1 NOPCHAP1 ID3 NRSN2 USP3 TBC1D16 MCOLN2 CEP44 KIFC1 PPP1R3C SPATA13 PLCG1 RILPL2 LSM5 CAPZB CCDC138 CHCHD10 NR2C2AP DCLRE1A DOCK11 PPP1R2 DHX38 CYB5R2 INPPL1 DARS2 CD9 SHISA5 SPIN4 CFAP68 TCF3 NECTIN2 MAD2L1 TSPAN3 DEDD2 PLK1 SERPINB7 EZH2 TMEM39B SERF2 NOMO1 POLR2L TYW3 SVIL BAIAP2L1 TKT RHBDF2 HACD3 EHD4 TACC1 RTL8C DDX6 ECH1 UBXN6 WDSUB1 DHX8 SLX4 ZNF622 SLC25A22 ZNF830 ABCC3 SLC16A2 CBX5 CAPG SIX1 NUBP1 UBE2E1 ZNF697 PDLIM1 TACC3 SNRPB MCCC1 VPS37B TPR FAM111A KHSRP FOXC1 MED24 TYK2 HNRNPH3 NINJ1 CERS6 PPA1 ABHD16A YBX3 ABCA1 APRT LYN FHIP2A ARL14EP GTSE1 BRCA1 RPUSD1 RBM12B NUP153 PCBD1 MGST2 TBC1D31 SAE1 PLIN3 ENPP1 PNPLA6 KXD1 DAGLB RBM25 CKS2 ITGA3 SERTAD2 AHNAK2 C2CD5 REEP2 TMSB15A DDX24 CYB5A ENY2 TMEM131L SOCS1 DYNLRB1 BCKDHA HABP4 SNCAIP P3H3 ETHE1 TRPV2 PTGES3 ECI2 NT5DC2 M6PR CEBPZ RELB NUP35 TALDO1 PGAP6 RBM10 APEX2 HNRNPUL1 MOGS DESI1 PSMA2 RDH10 CNDP2 ATP2C1 CSNK2B TENT5B SSR4 NCAPG TRIM55 CCDC59 ADAM15 PRDX2 CRIPT RELN INSIG2 GGH CENPU FAT1 H2AX SALL2 CALM3 AP1S2 SPRY4 GAR1 POLR3GL ARFGAP1 EXTL1 SLC10A3 BABAM1 C17orf58 ZCCHC9 NUF2 FRMD8 CGAS TGIF2 RBM15 TMEM98 CNOT6 TIMM21 DONSON TMBIM1 NTF3 EFHD2 PGAM1 NFXL1 CCP110 GGCT SETD9 RFC5 FOXM1 FBXW5 TLN2 LYPD1 UCK2 ACSL3 DCAF12 CDKN1B CDH6 FCGRT CKS1B LMO4 SPATA18 EVL NIBAN1 ARL17A METTL23 FAM234A SCYL1 ZMYND19 MTCH1 RBM14 TOM1 PLXNA3 NHERF1 MAT2B ZNF217 POSTN SLC16A4 MOV10 COMMD4 CDC37 NETO2 WWC1 CWF19L2 KIF2C RBM4 FHL1 CKB DBI ATL2 PARL DDX27 C1orf122 CCDC81 GRINA GLS CORO1B PUF60 SF3A2 CALR KNTC1 GNAI2 RRM1 BASP1 H2AZ1 RAB3GAP1 PLCXD1 CLK2 H2AC19 CDH11 DTL TNFRSF21 ARL6IP1 DPP4 FUS WDR37 ZNF775 CENPT FKBP1A MRPL34 LIMS2 FCHSD2 NCBP3 BRI3BP TMEM219 SERPINH1 RPIA KIF4A TAF1B KIAA0586 TTF2 NOL11 ESRRA TAP1 PPP3CC PPP1R10 TMEM59 GMNN ERCC6L ZFHX4 SLC12A4 SIX4 SPSB1 BTN3A2 LRPAP1 BOLA2 DPYSL2 RABL2B MAD2L2 PDCD6 NFE2L3 STRADB SLC25A43 PLCB4 ACTG2 GK CSNK1G1 SLC37A4 TGFBI PAICS FANCE ACTN1 EXOSC4 BRSK1 WHAMM CNOT8 BDNF NGRN UTP4 ECM1 GSTO2 WDCP GORASP2 CCNI PTGS1 ARGLU1 LIN7B PARP12 ASXL1 TARDBP TSHZ1 SERINC1 PSIP1 IL27RA TMEM177 FLII MRAS TICAM2 RCOR2 ASAP1 ECSCR TRAK1 MMACHC AP4B1 NPDC1 ABHD12 ZNF337 PIEZO1 FIS1 NDC1 ANXA3 MCRIP2 ASPM STAMBPL1 MTR CDKN2AIP CCDC9B PRR11 YKT6 PDGFRB PELI2 FADS1 NMB DRAM1 RPA3 TFRC HEBP1 ATG101 RACGAP1 ATP5PB CENPE ACER3 DPP3 NUCKS1 ADIPOR2 RAB40B DHRS7 HMGB1 PCYOX1 WNK4 PCSK7 TMEM97 OCIAD2 ZKSCAN2 COL6A1 RBM23 TNFRSF14 MED30 BUD13 TBL1X PNKP NOL8 WBP4 CPEB4 TSPAN17 MAP3K12 TMEM43 STAM HES4 GPC6 PEX16 TST FGL2 MALSU1 ANO6 BRK1 MTNAP1 ALDH1A3 LSM2 SGSM2 OIP5 SHMT1 MYLIP PPP2R5B TYMS NUP43 FGF5 FBL FHIP2B TP53INP2 CCPG1 GSS NEMP1 CDK4 ZNF280D CREB3L2 DACT3 BLMH SF3B1 TCTA SPON2 VAT1 BATF3 SCLT1 EHD3 POLB MTF2 PEX11A XRCC5 BSDC1 AMD1 ATRAID RSBN1 CLEC14A MEF2D ACAD11 MRPL43 RCC2 CSRP2 BORA SMAD7 JTB KLHL13 COPS7A CNRIP1 STOM TMEM259 CHPF HNRNPA2B1 URB2 DDX55 NCAPG2 IFFO1 HADH UGDH CMSS1 TOPBP1 SLIT2 MYBL1 SNRPA H2BC21 PLAGL2 BNIP3 TNFSF12 TMEM245 PPT1 ISCU BLOC1S4 LMBRD1 SEC13 CABLES1 TK1 KIRREL1 CDC7 H2AC6 DOLK MXRA5 S1PR3 LRRC8C DNMT1 TP53INP1 ZNF26 TNFSF4 TRRAP MCM10 SNRPC DHX9 FIGNL1 FAM234B STUB1 GSTO1 GPI CEP192 MTHFS ZNF106 MDK ELF2 ATP6V1A POLR3A NEDD1 HSPA5 BDKRB1 YEATS4 CPD GSDMD DHRS1 ZNF689 TIPIN VAMP3 PAK1IP1 CIB1 CWC25 GBE1 USP13 RFC4 CMAS AGTR1 RER1 SACS YWHAQ GK5 PRPF4 HBEGF C9orf40 KIF14 CYSTM1 GAS2L3 PSTPIP2 CDC5L TBX2 AEBP2 DDIAS SLC4A2 KATNIP TOMM22 CLIC4 SLC2A3 RAB5IF KLHL36 IRAK2 MLLT3 CDH4 NEK2 HSPB3 CPS1 SC5D C1R PERP BCL3 NUP54 MIS18BP1 BST1 MOAP1 REEP4 VEZF1 FBXL2 CHSY1 GINS2 CCNB1 NUP107 TSPO COX7A1 ANXA1 KCTD5 SRP9 PLAT DBNDD1 PDE5A ATP2B1 FRMD4A ADIRF CCND1 TSSC4 MELK DCHS1 COQ2 SLC31A1 CDCA8 HMMR GSE1 CTDSPL2 PDS5B HACD1 ATOH8 ATG14 KAT8 WDR12 AIG1 DDX18 KPNB1 MGRN1 RHBDD2 POLA1 C5orf34 CTPS1 FSAF1 RPS15A ALKBH6 CLIC3 GRN OAT NIF3L1 FOXRED2 AS3MT NUDT14 LAMP2 PYCARD HNRNPR TAGLN LSM6 TLCD5 STK32B SV2A CCNT1 MT1G NOLC1 SSRP1 IRS1 PTRH1 SMC6 ARHGAP19 LRRC49 SUZ12 MMD EIF3K
